Paper: PMC10565876 (part 21 of 21)
Gene lists read by software from the paper's tables and supplementary files (Rummagene). Names were converted to human gene symbols, whatever the organism studied; row order is not kept.

Column: mmc3.xlsx-Proximity_labelling_assay-Gene_names
Caption: Supplemental Table S3
Genes (786): AAK1, ABCD3, ABCF2, ABCF3, ABHD10, ABHD6, ABI1, ACACA, ACACB, ACBD5, ACTBL2, ACTG1, ACTN1, ACTN4, ADAR, ADD1, ADD3, ADNP, AFDN, AFG3L2, AFTPH, AHCTF1, AHNAK, AHNAK2, AIMP2, AKAP1, AKAP12, ALDH3A2, ALMS1, ANK2, ANKHD1, ANKRD17, ANKRD62, ANLN, ANXA1, APC, ARCN1, ARFGAP1, ARFGAP2, ARFGAP3, ARG1, ARGLU1, ARHGAP21, ARHGAP29, ARID1A, ARID1B, ARID2, ASCC3, ASNS, ATP11A, ATXN2, ATXN2L, BAG3, BAZ1A, BAZ1B, BAZ2A, BAZ2B, BCAS2, BCLAF1, BMS1, BOD1L1, BPTF, BRCA2, BRD4, BRIP1, BUB1B, C1orf198, C2CD2, CACTIN, CALD1, CAMSAP1, CAP1, CAPZA1, CAPZB, CARMIL2, CAV1, CAVIN1, CCAR2, CCDC152, CCDC174, CCDC177, CCDC18, CCDC85C, CCNK, CCNT1, CCT2, CCT6B, CCT8, CD2AP, CDC23, CDC5L, CDK12, CDKAL1, CDV3, CENPF, CEP170, CFL1, CHAMP1, CHD3, CHD4, CHD7, CHD8, CHERP, CHMP5, CHORDC1, CIAPIN1, CIC, CIP2A, CKAP5, CLINT1, CLMN, CLTC, CNKSR2, CNN2, CNN3, CNOT12, COBLL1, COIL, COMMD8, COPB1, COPG2, COPS3, COPS5, COPS7A, CORO1B, CORO1C, CPSF3, CPSF6, CRK, CRKL, CRNN, CRYBG3, CSDE1, CSTB, CSTF2, CSTF2T, CSTPP1, CTNND1, CTPS1, CTTN, CTTNBP2NL, CUL4A, CUX1, CWC15, DBN1, DBNL, DCAF1, DCAF15, DCAF6, DCAF8L2, DCP1A, DCP1B, DCTN4, DDA1, DDB1, DDB2, DDX10, DDX18, DDX20, DDX21, DDX39B, DDX3X, DDX42, DDX49, DDX5, DDX54, DEPDC1B, DHX15, DHX29, DHX9, DIDO1, DKC1, DLG1, DLG5, DLGAP5, DNAH8, DNAJB1, DNAJC13, DNM1L, DNMBP, DNTTIP2, DPYSL2, DPYSL3, DPYSL4, DPYSL5, DSC1, DSG1, DSG2, DSP, DST, DTL, DVL2, DVL3, DYNC1LI1, DZIP3, ECD, EDC4, EDF1, EEF1B2, EEF1D, EEF1G, EEF2, EFHD2, EHBP1, EIF2A, EIF2S1, EIF3A, EIF3D, EIF3F, EIF4B, EIF4ENIF1, EIF4G1, EIF4G2, EIF4H, EIF5, EIF5B, ELAC2, ELF2, ELOA, ELP4, EMD, ENO1, EP400, EPB41, EPHA2, EPRS1, EPS15L1, ERBIN, ERC1, ERCC6L, ESF1, ESYT1, EXOC4, EXOC6, EXOSC10, EXOSC9, EZR, FABP5, FAM50A, FAM91A1, FASN, FEN1, FERMT2, FHOD1, FIP1L1, FLNA, FLNB, FLNC, FNBP4, FTSJ3, FUBP1, FUBP3, G3BP1, GABRR2, GALNT15, GAPDH, GAPVD1, GATAD2A, GATAD2B, GBF1, GCC2, GCN1, GCNT4, GEMIN5, GIGYF2, GMPS, GNL2, GOLGB1, GPKOW, GPN1, GPRIN1, GTF2E2, GTF3C1, GTF3C4, H1-0, H1-2, H4C1, HAT1, HAUS6, HBS1L, HCFC1, HDGFL2, HDLBP, HEATR1, HGS, HIVEP1, HJURP, HLTF, HNRNPA2B1, HNRNPA3, HNRNPD, HNRNPF, HNRNPK, HNRNPL, HNRNPM, HNRNPR, HNRNPU, HP1BP3, HSP90AA1, HSP90AB1, HSPA5, HSPA8, HSPA9, HSPB1, HSPH1, IBTK, IFI16, IFIT5, IFT74, IGBP1, IGF2BP2, IK, ILF3, INPP5F, IPO7, ITPRID2, JMJD1C, JPT1, JUP, KANK2, KDM3B, KEAP1, KHSRP, KIAA1143, KIAA1217, KIAA1671, KIDINS220, KIF11, KIF14, KIF20B, KIF23, KIF4A, KMT2A, KNL1, KNTC1, KPRP, KRT18, KTN1, LARP1, LARS1, LAS1L, LASP1, LBR, LDHA, LDHB, LEMD3, LENG8, LGALS1, LIMA1, LIMCH1, LIMD1, LIN54, LIN7C, LMNA, LMO7, LPP, LRBA, LRRC53, LRRC7, LRTM3, LSG1, LSM14B, LUC7L3, LUZP1, LYPLA2, MACF1, MAGEB2, MAGED2, MAP1A, MAP1B, MAP4, MAP7D3, MATR3, MCM3AP, MCM4, MDC1, MED1, MEF2D, MFAP1, MGA, MIDEAS, MISP, MKI67, MLH1, MPHOSPH10, MPRIP, MRE11, MRRF, MRTFB, MSH2, MSH6, MSN, MSRB3, MTERF2, MTR, MTUS1, MYH14, MYH9, MYO1B, MYO5A, MYO9A, N4BP1, NACA, NACC1, NAP1L1, NAP1L4, NASP, NAT10, NBN, NCAPH, NCOR1, NCOR2, NEK9, NELFE, NES, NFAT5, NFRKB, NLRP4, NOB1, NOL11, NOL8, NOLC1, NONO, NOP2, NOP56, NOP58, NPAT, NPM1, NSD1, NSF, NSFL1C, NUCLEOLIN, NUDC, NUDT21, NUFIP2, NUMA1, NUMB, NUMBL, NUP153, NUP214, NUP50, NUP88, NUP98, ORC2, OTUD4, PA2G4, PABPN1, PAICS, PALLD, PALM2AKAP2, PARD3, PARP1, PATL1, PC, PCBP1, PCCA, PCM1, PCNP, PDAP1, PDLIM4, PDLIM5, PDLIM7, PDS5A, PEAK1, PES1, PEX14, PFN2, PGRMC2, PHACTR4, PHAX, PHF3, PHIP, PIK3AP1, PKM, PKP1, PLEC, PLEKHA5, PLEKHG3, PLIN3, PLRG1, PML, PMS2, PNN, POLD3, POLH, POLR3B, PPFIBP1, PPIA, PPIG, PPIL4, PPP1R10, PPP1R12A, PPP1R13L, PPP1R18, PPP1R9B, PPP2R3A, PPP4R3A, PRDX1, PRDX6, PREX1, PRKDC, PRMT7, PRPF3, PRPF31, PRPF40A, PRPF8, PRR11, PRRC2A, PRRC2B, PRRC2C, PSMD2, PSMD4, PSMD8, PSPC1, PTPN1, PTPN23, PUF60, PUS7, PXN, QSER1, RAB11FIP5, RACGAP1, RAD21, RAI14, RAN, RANBP2, RANBP3, RANGAP1, RAPGEF6, RAPH1, RARS1, RBBP6, RBM10, RBM11, RBM17, RBM25, RBM26, RBM27, RBM33, RBM39, RCC2, RFC1, RFC4, RIF1, RNF213, RNMT, RNPS1, ROCK2, RP9, RPAP3, RPL14, RPL15, RPL18, RPL24, RPL4, RPL6, RPL7, RPL7A, RPLP2, RPRD2, RPS15A, RPS2, RPS23, RPS3A, RPS6, RPS8, RPS9, RRBP1, RRP12, RRS1, RSF1, RSL1D1, RSRC2, RTCB, RTF1, RTN4, RUVBL1, RYR1, S100A8, S100A9, SAFB, SAFB2, SAP130, SAP30BP, SART1, SART3, SCAF1, SCML2, SCN5A, SCRIB, SEC16A, SERBP1, SERPINB12, SETD2, SETX, SF1, SF3A1, SF3B1, SF3B2, SFN, SFPQ, SFSWAP, SH3D19, SH3KBP1, SH3PXD2B, SHROOM2, SIN3A, SIN3B, SIPA1, SIPA1L1, SKA3, SLAIN2, SLC3A2, SLC6A8, SLK, SLTM, SLU7, SMAP1, SMARCA5, SMARCE1, SMCHD1, SMG7, SMPD4, SMTN, SNAP23, SNAP29, SND1, SNRNP200, SNRPA1, SNRPD2, SNRPD3, SNW1, SNX1, SNX2, SON, SPAG5, SPAG9, SPEG, SPEN, SPTAN1, SPTBN1, SREK1, SRFBP1, SRP54, SRP68, SRRM1, SRRM2, SRSF1, SRSF11, SRSF2, SRSF3, SRSF6, SRSF7, SSRP1, ST7, STAT1, STAT3, STAU1, STAU2, STBD1, STEAP3, STEEP1, STIP1, STK38, STRAP, SUB1, SUGP1, SUGP2, SURF6, SVIL, SWAP70, SYNE1, SYNJ2, SYNPO, TAB2, TACC1, TAF6, TAF7, TAGLN2, TANC1, TANGO6, TASOR, TASOR2, TBC1D15, TBC1D8, TCERG1, TCF20, TEX2, TFIP11, THOC2, THRAP3, TIPRL, TJP2, TLN1, TMOD3, TMPO, TNRC6B, TOP1, TOP2A, TOP2B, TOX4, TP53BP1, TPR, TPX2, TRA2A, TRA2B, TRIM25, TRIM28, TRIM7, TRIO, TRIP11, TRPC4AP, TTF2, TTN, TUBA3E, TWF2, TXN, TXNL1, U2AF1, U2AF2, U2SURP, UBAP2, UBAP2L, UBE2O, UFD1, UNC45A, USP14, USP15, USP36, USP7, UTRN, VAPB, VARS1, VCPIP1, VIM, VPS13C, VRK2, WAPL, WBP11, WDHD1, WDR33, WDR36, WDR43, WDR70, WDTC1, WIPI1, WIPI2, WNK1, WWOX, XAB2, XRCC6, XRN1, YAP1, YEATS2, YKT6, YLPM1, YTHDF2, YWHAZ, ZBTB21, ZBTB33, ZC3H11A, ZC3H14, ZC3H18, ZC3H4, ZC3HAV1, ZFC3H1, ZFR, ZGRF1, ZHX3, ZMYM2, ZMYM4, ZNF148, ZNF185, ZNF207, ZNF280C, ZNF280D, ZNF281, ZNF318, ZNF384, ZNF451, ZNF512, ZNF516, ZNF518A, ZNF609, ZNF638, ZYX
